Paper: PMC10076880
Gene lists read by software from the paper's tables and supplementary files (Rummagene). Names were converted to human gene symbols, whatever the organism studied; row order is not kept.

Column: DataSheet_1.doc-0-YB1
Caption: RNA expression level was detected in SYBR Master Mixture with specific primers (listed in **Supplemental Table 1**)  Click here for additional data file
Genes (8): CD151, GAPDH, HMGA1, MT-ATP6, MT-CO1, MT-ND1, NDUFA9, SDHB

Column: DataSheet_1.doc-1-Name
Caption: RNA expression level was detected in SYBR Master Mixture with specific primers (listed in **Supplemental Table 1**)  Click here for additional data file
Genes (6): BCL2, HMGA1, MAP1LC3A, NDUFA9, SDHB, YBX1
